Paper: PMC12065361
Source: Rummagene, which extracts columns of genes from supplementary tables. Genes are given as human symbols even where the study used another organism, and not in the table's order.

Column: 13148_2025_Article_1858.nxml-Table_2-UCSC_Gene
Genes (16): A4GALT AGPAT3 ARHGAP15 CORIN DHRS12 DNM2 EIF3L HIVEP2 RBFOX3 RHOV RUNX1T1 SDK2 SFXN2 SFXN5 TRIO TTN
